Gene lists read by software from the paper's tables and supplementary files (Rummagene). Names were converted to human gene symbols, whatever the organism studied; row order is not kept.

Genes (12): ACAA2 ALDH6A1 ALYREF CARM1 DBT GNA11 HSPA4 MLYCD PML RAE1 STUB1 VDAC1
Column: diagnostics-13-01048.nxml--Rank_Methods_in_CytoHubba
Caption: 2 in the three evidence channels were selected. The corresponding results are shown in **Table 6**  Epilepsy related genes with a confidence score > 2 in the Disease 2.0 databaseknowledge chanelGLSText mining channelGJA1MBPGLULGSRFAAHHSPA4NCANBCAN

Genes (12): ACAA2 ALDH6A1 CARM1 DBT GNA11 HSPA4 MCC MLYCD PML RAE1 STUB1 VDAC1
Column: diagnostics-13-01048.nxml--Unnamed_1

Genes (10): ALYREF EIF3K HNRNPL HNRNPM MRPL10 MRPL23 MRPS30 PRPF19 RPS18 RPS23
Column: diagnostics-13-01048.nxml--Summary_of_Functions_of_Hub_Proteins

Paper: PMC10047193
